Paper: PMC5487699
Gene lists read by software from the paper's tables and supplementary files (Rummagene). Names were converted to human gene symbols, whatever the organism studied; row order is not kept.

Column: 109_2017_Article_1533.nxml--Disease-linked_gene
Caption: disease modeling have both become key topics in neurodegeneration research (see summary in Table **1**)  iPSC-based models of neurodegenerative diseases with focus on the autophagy-lysosomal systemLRRK2 (G2019S)LRRK2 (I2020T)GBA1PINK1PARK2PS1GRNMAPTC9ORF72 gNPC1
Genes (7): GBA1, GRN, MAPT, NPC1, PINK1, PRKN, PSEN1
